Gene lists read by software from the paper's tables and supplementary files (Rummagene). Names were converted to human gene symbols, whatever the organism studied; row order is not kept.

Genes (5): AXL, GAPDH, GAS6, MERTK, TYRO3
Column: 41388_2024_3131_MOESM3_ESM.pdf-2-Unnamed_12

Paper: PMC11458476
